Source: Rummagene, which extracts columns of genes from supplementary tables. Genes are given as human symbols even where the study used another organism, and not in the table's order.

Genes (28): IL1B, SLC10A2, LPL, SLC27A4, KLB, SLCO1A2, CYP7A1, IL10, SREBF1, ACACA, IL6, FGF19, CPT1A, CD36, NR1H4, FABP1, ABCB11, NOS2, NR0B2, FABP5, SLC10A1, FASN, CYP27A1, ABCC3, CYP8B1, FGFR4, GPBAR1, ABCB4
Column: OMCL2021-6634821.nxml--Gene
Caption: mix (Roche, Mannheim, Germany) via StepOnePlus Real-Time PCR system (Applied Biosystems, Foster City, USA). **Table 1**  Primer sequences for q-PCRACACAAcsl1ASBTβ-ActinBSEPCD36CPT1ACYP27A1CYP7A1CYP8B1DbiFABP5FASNFATP4FGF19FGFR4FXRIBABPIL-10IL-1βIL-6KLBL-FABPLPLLRH-1MDR3MRP2MRP3NOS2NTCPOATPOST-αOST-βPPAR-αSHPSREBF1TGF-βTGR5TNF-α

Paper: PMC8018853
